Paper: PMC3606822
Source: Rummagene, which extracts columns of genes from supplementary tables. Genes are given as human symbols even where the study used another organism, and not in the table's order.

Column: v1.xml-TABLE_1-Genes
Genes (12): ATP13A2 LRRK1 LRRK2 MAPT PARK7 PINK1 PRKN SNCA SNCB SNCG SPR UCHL1
